Paper: PMC5324395 (part 2 of 2)
Gene lists read by software from the paper's tables and supplementary files (Rummagene). Names were converted to human gene symbols, whatever the organism studied; row order is not kept.

Column: srep43235-s2.xlsx-47_XXX_vs_46_XX-Target_gene
Caption: Supplementary Table S2
Genes (2434): ABAT, ABCA12, ABCA3, ABCA4, ABCA5, ABCA7, ABCA8, ABCB9, ABCC11, ABCC3, ABCC8, ABCG8, ABHD12B, ABHD2, ABHD4, ABLIM1, ABTB1, ABTB2, ACACA, ACBD3, ACE, ACKR3, ACOT4, ACOT6, ACOT8, ACR, ACSF2, ACSL1, ACSL3, ACSL5, ACSM1, ACSS2, ACSS3, ACTL7A, ACTRT2, ACVR1, ACVR2B, ADAM2, ADAM21, ADAM32, ADAM8, ADAMTS12, ADAMTS16, ADCK1, ADCY6, ADCY7, ADGB, ADGRB3, ADGRE1, ADGRE3, ADGRF5, ADGRG4, ADH6, ADH7, ADIG, ADSS1, AFDN, AFF4, AGBL2, AGFG2, AGPAT3, AGPAT4, AGR2, AGR3, AGRP, AGXT2, AHNAK, AK7, AKAP13, AKR1E2, ALDH2, ALDH8A1, ALDOC, ALG12, AMDHD1, AMELY, AMHR2, AMPD3, AMT, AMY1B, AMY1C, ANG, ANGPT4, ANK2, ANKH, ANKIB1, ANKRD11, ANKRD22, ANKRD29, ANKRD30A, ANKRD44, ANKRD53, ANKS4B, ANKZF1, ANO1, ANO3, ANTXR2, ANXA1, ANXA11, AP3D1, APAF1, APBB1, APBB2, APCDD1L, APLP1, APOBEC4, APOC1, APOH, APOL2, AQP10, AQP5, AREG, ARHGAP12, ARHGAP21, ARHGAP36, ARHGAP45, ARHGAP5, ARHGEF1, ARHGEF2, ARHGEF28, ARHGEF3, ARHGEF37, ARHGEF4, ARID3B, ARID4A, ARID5B, ARL5B, ARMC12, ARMC2, ARMH4, ARPC5L, ARRB1, ARRDC3, ARSA, ARSF, ARSI, ART3, ARX, ASAH1, ASAP3, ASB1, ASB11, ASB2, ASB3, ASB4, ASCL2, ASGR1, ASIC4, ASIP, ASPG, ASPN, ASTN1, ATE1, ATF2, ATF6, ATG16L2, ATL1, ATOH1, ATOSA, ATOSB, ATP10A, ATP10B, ATP10D, ATP1B2, ATP2B4, ATP6V0A1, ATP6V0D2, ATP7A, ATP8A1, ATP8B2, ATP9A, ATXN1, AVP, AVPR1B, AXIN1, B3GNT3, B3GNT4, B3GNT5, B3GNT8, B4GALT5, B4GALT6, BAAT, BACH2, BARX2, BATF2, BAZ2B, BBS9, BBX, BCHE, BCL2A1, BCL2L1, BCL6, BCL7A, BEX2, BEX5, BFSP2, BHLHE22, BHLHE40, BHLHE41, BIK, BIN1, BKGD, BLTP1, BMAL1, BMP1, BMP2, BMP7, BNC1, BORCS5, BPIFA1, BPTF, BPY2, BPY2B, BPY2C, BRAT1, BRCA1, BSN, BTBD17, BTBD2, BTBD9, BTF3, BTLA, BTN2A1, BTN3A1, BTN3A3, C10orf71, C11orf52, C11orf65, C12orf56, C12orf60, C16orf46, C16orf54, C17orf100, C17orf78, C19orf18, C19orf73, C1QA, C1QTNF1, C1S, C2, C20orf141, C20orf173, C20orf96, C2CD3, C2orf81, C3orf49, C4orf17, C5AR1, C5orf24, C6orf132, C6orf141, C6orf58, C7orf33, C8A, C8G, CA12, CA14, CA3, CA5A, CA5B, CABP1, CABP5, CACNA1B, CACNA2D4, CACNB3, CACNG1, CACNG4, CACNG8, CADPS2, CALB2, CALHM3, CALHM5, CALML5, CALML6, CAPN11, CAPN13, CAPS2, CARNS1, CASKIN2, CASP14, CASQ1, CATSPERB, CBLN4, CBX4, CC2D2B, CCDC110, CCDC112, CCDC120, CCDC141, CCDC146, CCDC186, CCDC191, CCDC196, CCDC30, CCDC38, CCDC42, CCDC69, CCDC88C, CCER1, CCL14, CCL15, CCL19, CCL20, CCL24, CCL25, CCL26, CCN4, CCN6, CCNA1, CCND1, CCND2, CCNG2, CCNP, CCNT2, CCPG1, CCR2, CCR4, CCR7, CCR9, CCSAP, CD101, CD14, CD160, CD177, CD1D, CD22, CD226, CD27, CD276, CD300C, CD33, CD36, CD37, CD38, CD46, CD5L, CD69, CD79A, CD8A, CD9, CD96, CD99L2, CDA, CDC42BPA, CDC42EP4, CDC50B, CDCP1, CDH11, CDH19, CDH20, CDH3, CDH5, CDHR2, CDHR5, CDK17, CDK18, CDK19, CDK20, CDK6, CDKN1A, CDKN1C, CDKN2A, CDON, CDRT15L2, CDRT4, CDS1, CDX2, CDX4, CEACAM21, CEACAM3, CEACAM5, CEACAM8, CEL, CELA3B, CELF4, CELSR3, CEND1, CEP85L, CERCAM, CFAP47, CFAP58, CFAP65, CFAP70, CFB, CFHR2, CFI, CFP, CFTR, CGA, CGNL1, CHAC1, CHAT, CHCT1, CHD6, CHI3L2, CHL1, CHRDL2, CHRFAM7A, CHRM2, CHRM3, CHRNA7, CHRNB4, CHST6, CHST8, CHST9, CIITA, CIMAP1B, CIMAP1C, CIMIP1, CIMIP4, CITED2, CLBA1, CLCA4, CLCN2, CLCN3, CLCN6, CLDN1, CLDN14, CLDN4, CLDN7, CLEC11A, CLEC14A, CLEC3B, CLIC2, CLIC3, CLIC4, CLIP2, CLIP3, CLMN, CMTM1, CMTM3, CMTR1, CNDP1, CNFN, CNGB1, CNIH2, CNIH3, CNMD, CNTNAP3, CNTNAP3B, COG3, COL10A1, COL11A1, COL15A1, COL1A2, COL21A1, COL3A1, COL4A5, COL6A1, COL6A5, COL6A6, COL8A2, COL9A2, COL9A3, COLEC10, COLQ, COPA, COPG1, CORO2B, CORO7, COXFA4L2, CPAMD8, CPE, CPEB2, CPEB4, CPNE4, CPNE5, CPNE6, CPO, CPT1B, CRABP1, CRB2, CRB3, CREBRF, CRHR2, CRIP2, CRISPLD2, CRNN, CRTAM, CRYBA1, CRYBA2, CRYBG2, CRYGC, CRYGN, CRYGS, CSF1, CSGALNACT1, CSN3, CSNK2A1, CST1, CST2, CST3, CST4, CST6, CST9L, CT55, CTDP1, CTDSP2, CTH, CTHRC1, CTNNBIP1, CTNND1, CTRB1, CTRB2, CTSD, CTSF, CTSW, CTXN1, CUEDC1, CUL7, CUL9, CXCL16, CXCL2, CXCL3, CXCL8, CXCL9, CXCR1, CXCR2, CXorf58, CYB561, CYGB, CYP19A1, CYP21A2, CYP26A1, CYP27C1, CYP2E1, CYP2F1, CYP39A1, CYP3A5, CYP4F22, CYP51A1, CYP7A1, CYP7B1, CYRIA, CYSLTR1, CYTH1, CYTH3, CYTIP, CYTL1, CYYR1, DAAM1, DAB2, DACH1, DACT1, DAGLA, DAP, DAPK2, DAZL, DBH, DCAF4L2, DCAF5, DCAKD, DCHS2, DCP2, DCST2, DCSTAMP, DDIT3, DDN, DDR1, DEFA4, DEFB104A, DEFB104B, DEFB106A, DEFB106B, DEFB118, DEFB123, DEFB126, DEFB132, DEFB4A, DEFB4B, DENND3, DEPDC5, DEPP1, DHCR24, DHCR7, DHH, DHRS3, DHX32, DIO1, DIP2A, DIP2C, DIRAS1, DISP1, DKK2, DKK4, DLG2, DLG3, DLL1, DLX5, DMBX1, DMGDH, DMPK, DMRT3, DMXL1, DNAAF19, DNAAF2, DNAAF3, DNAAF8, DNAAF9, DNAH3, DNAJB14, DNAJB9, DNAJC13, DNAJC3, DNAJC5G, DNAL4, DNALI1, DNASE1L3, DNASE2B, DNMBP, DNMT3B, DOCK11, DOCK6, DOCK9, DOK6, DOP1B, DORIP1, DPY19L2, DPYSL5, DRD5, DRICH1, DSC2, DST, DTX1, DUOXA1, DUSP16, DUSP22, DUSP5, DUSP6, DYDC1, DYNC1I1, DYNC2I1, DYNLRB2, DYRK1A, DYRK1B, E2F2, E2F5, EBF1, ECE1, EDC3, EDDM3B, EDEM1, EDEM2, EDEM3, EEA1, EEIG1, EFCAB13, EFCAB5, EFNA1, EFNA2, EFNA5, EGFLAM, EGFR, EGLN1, EGR3, EHBP1L1, EHF, EIF2AK3, EIF4ENIF1, ELAPOR2, ELOVL6, EMCN, EMILIN3, EMP1, EMX2, ENDOU, ENHO, ENTHD1, ENTPD3, ENTPD4, ENTREP2, EPB41L4A, EPCIP, EPHA1, EPHA4, EPHB4, EPN2, EPOR, ERAP1, ERC1, ERCC6L2, EREG, ERMP1, ERO1B, ESAM, ESR1, ESR2, ESRP1, ESRRB, ESX1, ETV1, ETV5, EVC, EXD2, EXD3, EXTL3, F10, F11R, F13B, FAAH2, FABP1, FABP4, FABP6, FADS1, FADS2, FAM110C, FAM114A1, FAM120B, FAM124B, FAM131C, FAM135A, FAM149A, FAM151A, FAM187A, FAM216B, FAM219B, FAM227B, FAM3B, FAM47C, FBLIM1, FBLN2, FBLN5, FBN2, FBP2, FBXL8, FCGRT, FCHSD1, FCRL4, FCRLA, FDFT1, FFAR1, FGD2, FGD3, FGD6, FGF10, FGF11, FGF16, FGF17, FGF23, FGF4, FGF8, FGFBP3, FGFRL1, FGL2, FHIP1B, FHL1, FIBCD1, FICD, FIG4, FILIP1L, FIZ1, FKBP14, FKBP7, FKBP8, FLG2, FLT3, FLYWCH1, FN3K, FNDC1, FNDC3B, FNDC7, FNDC9, FOLR2, FOS, FOXA2, FOXA3, FOXD2, FOXD3, FOXI1, FOXO1, FOXO3, FOXO4, FOXP1, FOXQ1, FPGT, FPGT-TNNI3K, FPR1, FRAT2, FREM1, FRK, FRMD1, FRMD4B, FSCB, FSCN2, FTCD, FUT9, FXYD4, FYB2, FZD1, FZD10, FZD8, G2E3, G6PD, GAB2, GAB3, GABARAPL1, GABBR1, GABRA1, GABRP, GABRQ, GAGE1, GAGE12B, GAGE12D, GAGE12E, GAGE12H, GAGE2C, GAGE2D, GAGE2E, GAL3ST4, GALNT12, GALNT5, GALNTL5, GAPDHS, GARIN1A, GAS2L2, GASK1B, GATA1, GATA5, GBP2, GBX2, GC, GCH1, GCK, GCNT2, GCNT3, GCNT4, GDF10, GDF15, GDF5, GDF9, GDPD1, GEM, GFAP, GFPT1, GGT5, GIMAP2, GIP, GIPC2, GJA8, GJB1, GJB2, GJB4, GJB5, GJB6, GLCCI1, GLG1, GLI1, GLRA2, GLS, GLS2, GLTPD2, GNA14, GNG8, GNGT1, GNGT2, GNMT, GNS, GOLGA6A, GOLGA6C, GOLGA6L9, GOLGA8A, GOLGA8B, GOLGB1, GOT1L1, GP9, GPBAR1, GPD2, GPER1, GPIHBP1, GPR108, GPR153, GPR15LG, GPR162, GPR17, GPR22, GPR34, GPR37, GPR37L1, GPR50, GPR82, GPR87, GPRC5C, GPRIN2, GPX2, GRB10, GRB7, GREB1, GRHL3, GRIA1, GRIK4, GRIN2D, GRIP2, GRM3, GRM5, GSDMB, GSG1L, GSN, GTSF1L, GUCA2B, GUCY1A2, GULP1, GXYLT1, GZMK, H2AP, H3-3B, H3C3, H4C13, H4C9, H6PD, HACD4, HAPLN1, HAPLN2, HAVCR1, HBE1, HBP1, HCAR1, HCRTR1, HCST, HDAC4, HDAC6, HEATR5B, HEATR9, HECTD1, HECTD2, HECTD4, HERPUD1, HES2, HEY1, HFM1, HGD, HGFAC, HHATL, HIC1, HIP1R, HIPK3, HLA-DMA, HLA-DRB5, HMBOX1, HMCN1, HMGA1, HMGA2, HMGB3, HMGCLL1, HMGCR, HMGCS1, HMOX1, HOOK1, HORMAD2, HOXA11, HOXA2, HOXB1, HOXC6, HPDL, HRC, HRCT1, HRH2, HRH4, HS6ST3, HSD11B1, HSD17B3, HSD17B7, HSD3B2, HSD3B7, HSH2D, HSP90B1, HSPA1A, HSPA1B, HSPA1L, HSPA5, HSPB3, HSPG2, HTN3, HTR1A, HTR1D, HTR7, HTRA3, HTRA4, HYOU1, IAPP, IBTK, ICAM1, ID4, IDH1, IDUA, IFI16, IFITM1, IFNA21, IFT122, IFT81, IGDCC4, IGF1R, IGF2BP1, IGF2BP2, IGFBP2, IGFBP4, IGIP, IGLON5, IGSF10, IGSF21, IKBKB, IL17A, IL17RD, IL18BP, IL1A, IL21R, IL22, IL25, IL27, IL31RA, IL33, IL36RN, IL37, IL4, IL5, IL6, IL6ST, IL7, ILDR1, INAVA, ING4, INHBB, INHBE, INO80B, INPP5F, INPPL1, INSC, INSIG1, INSIG2, INSL5, INSM2, INSYN2A, IPMK, IRAK1, IRAK2, IRF2, IRF6, IRX2, ISG20, ITGA1, ITGA10, ITGA2, ITGB2, ITGB4, ITGB5, ITGB6, ITGB8, ITIH1, ITPR1, ITPR2, ITPRIP, IVL, IYD, JAG2, JAK2, JAK3, JAKMIP1, JAKMIP2, JAKMIP3, JMY, JUND, JUP, KALRN, KANK1, KAT6B, KCNA4, KCNC1, KCNE5, KCNH1, KCNH2, KCNH3, KCNH4, KCNH8, KCNJ9, KCNK4, KCNK5, KCNK7, KCNK9, KCNT2, KCTD12, KCTD17, KDF1, KDM4B, KDM4C, KDM5A, KDM5B, KDM5D, KDM6B, KDM7A, KDR, KERA, KHDC3L, KHDRBS2, KIAA0319L, KIAA0825, KIAA1217, KIAA1328, KIF13B, KIF17, KIF27, KIFC2, KIRREL1, KIT, KL, KLC4, KLF13, KLF3, KLF4, KLF7, KLF8, KLF9, KLHDC1, KLHDC7B, KLHL1, KLHL11, KLHL17, KLHL24, KLHL28, KLHL32, KLHL34, KLHL35, KLHL4, KLHL5, KLK11, KLK3, KLK7, KLRB1, KLRC1, KLRC2, KLRC3, KLRC4, KLRF1, KLRK1, KRAS, KRCC1, KRT19, KRT32, KRT38, KRT4, KRT5, KRT71, KRT72, KRTAP10-12, KRTAP10-2, KRTAP10-4, KRTAP10-6, KRTAP3-2, KRTAP3-3, KRTAP4-2, KRTAP4-4, KRTAP4-6, KRTAP9-8, L1CAM, LAIR2, LAMA5, LAMB1, LAPTM5, LATS1, LBP, LCA5, LCK, LCN1, LCNL1, LCOR, LDAF1, LDLR, LEMD3, LENG9, LEPR, LFNG, LGALS9, LGALS9B, LGALS9C, LGR6, LHPP, LHX6, LHX9, LIF, LIFR, LILRA1, LILRA3, LILRA5, LILRB4, LILRB5, LIM2, LIN28A, LIN7A, LIN7C, LINGO3, LIPA, LIPG, LLGL2, LMBRD1, LMBRD2, LMCD1, LMLN, LMO3, LMOD1, LMOD3, LMTK1, LMTK2, LONRF1, LONRF2, LOX, LOXL1, LOXL4, LPCAT1, LPIN1, LPIN2, LPIN3, LRAT, LRATD2, LRCH2, LRP1, LRP10, LRP1B, LRP5, LRP6, LRRC1, LRRC17, LRRC19, LRRC32, LRRC36, LRRC4, LRRC41, LRRC70, LRRC75A, LRRC8A, LRRK2, LRRN1, LSAMP, LSP1, LSS, LTBP1, LTBP2, LTBP4, LTC4S, LTK, LTN1, LURAP1L, LY6H, LYL1, LYPD3, LYPD4, LYST, LYZL1, LYZL2, LZTFL1, LZTS2, MACF1, MAFB, MAFF, MAGEB1, MAGED2, MAGED4, MAGED4B, MAGI1, MAL2, MAML2, MAMLD1, MAN1A1, MANBA, MANSC1, MAP1LC3A, MAP1LC3B, MAP2, MAP2K5, MAP3K8, MAPK4, MARCKSL1, MARF1, MARK4, MAST1, MAT1A, MATK, MBD5, MBNL2, MCHR2, MCMDC2, MCPH1, MDFI, MDGA2, MED24, MEF2A, MEGF11, MEGF9, MEIS3, MEOX2, MEPE, MERTK, MFGE8, MFNG, MFSD6, MFSD6L, MGA, MGAT3, MGAT4A, MGP, MIA2, MIB2, MINDY2, MIS18BP1, MKNK2, MLC1, MLN, MLXIP, MLYCD, MMAB, MMD, MMEL1, MMP14, MMP16, MMP17, MMP2, MMP20, MMRN1, MN1, MNMIP1, MOB3A, MOCOS, MOV10L1, MPDZ, MPIG6B, MPND, MPPED2, MRGPRX3, MS4A14, MS4A2, MS4A6E, MSLN, MSMO1, MSS51, MTA2, MTCL2, MTUS1, MUC1, MUC15, MUC3A, MUC4, MUC5AC, MUC5B, MUC6, MXD1, MXD4, MXI1, MXRA8, MYBPH, MYC, MYCBP, MYCL, MYCT1, MYL11, MYO18A, MYO3B, MYO6, MYO7A, MYO9B, MYOD1, MYOT, MYPN, MYT1L, NAALAD2, NAB1, NAB2, NANOG, NBEA, NCAM2, NCF4, NCOA3, NDP, NDRG1, NDST3, NECAB1, NECTIN2, NEFH, NEFM, NEIL1, NEURL2, NEURL3, NEUROD2, NEUROD4, NEUROG1, NFAT5, NFIL3, NFKB1, NFKBIA, NFKBIZ, NGFR, NHERF1, NHLRC3, NHSL3, NINL, NIPSNAP1, NKAIN1, NKAIN2, NKG7, NKTR, NKX3-2, NLGN4Y, NLRC4, NLRP1, NLRP10, NLRP13, NLRP14, NLRP2, NLRP7, NNT, NOBOX, NOL4, NOS3, NOTCH3, NOVA1, NPAS1, NPAS2, NPC1, NPEPL1, NPHS2, NPR3, NPY, NPY1R, NR1D1, NR2F6, NR3C1, NR3C2, NR4A1, NR4A2, NRIP2, NRK, NRP1, NRP2, NSG2, NT5C1A, NT5DC3, NTF3, NTN3, NTN4, NTRK2, NTSR1, NUCB1, NUMA1, NUMB, NUP210, NUP62CL, NUPR1, NXF3, NXNL2, OAS1, OAS2, OCLN, OGDH, OGDHL, OLFM4, OLFML2A, OLFML3, OLIG3, OOSP2, OPN1LW, OPN1MW, OPN1MW2, OPN1SW, OPTN, OR11A1, OR1C1, OR1J2, OR1R1, OR2J1, OR2J3, OR2L2, OR2W1, OR3A1, OR3A2, OR51B5, OR6B1, OR7A17, OR8B2, OR8B3, OR8D2, ORAI3, OSBP, OSMR, OTOGL, OTOR, OTUB2, OTUD1, OVGP1, OXGR1, P2RX1, P2RX4, P2RY2, P3H3, P4HA1, P4HA3, PABPC1L, PADI4, PAGE2B, PAH, PAK3, PAQR6, PAQR8, PARD6B, PARP10, PARP11, PARP15, PBXIP1, PC, PCBP3, PCDHB10, PCDHB15, PCDHGA1, PCDHGA10, PCDHGA2, PCDHGA8, PCDHGC3, PCDHGC4, PCDHGC5, PCED1A, PCMTD1, PCSK4, PCSK9, PCYOX1, PCYT2, PDCD4, PDE2A, PDE4A, PDE4D, PDE5A, PDE6G, PDE6H, PDE8B, PDHA1, PDIA4, PDK4, PDLIM4, PDP1, PDZD2, PDZD4, PDZD8, PEBP4, PEG3, PELI2, PELP1, PER1, PFKFB4, PGAP6, PGBDF, PGGHG, PGLYRP1, PGM5, PHF21A, PHF8, PHYHIP, PIGN, PIK3C2A, PIK3C2B, PIK3CA, PIM1, PIP5KL1, PITPNC1, PITPNM2, PIWIL4, PJA2, PKD2L1, PKHD1L1, PLA2G10, PLA2G2E, PLA2G7, PLAC8L1, PLAT, PLCD1, PLCD3, PLCE1, PLCG2, PLD3, PLD4, PLEKHA1, PLEKHA4, PLEKHA7, PLEKHB1, PLEKHF1, PLEKHG1, PLEKHG3, PLEKHG4, PLEKHH2, PLEKHH3, PLIN4, PLK3, PLLP, PLPP3, PLPPR5, PLSCR4, PLTP, PLXNA1, PLXNA3, PLXNA4, PLXNC1, PLXND1, PMEL, PML, PNLDC1, PNLIP, PNLIPRP2, PNLIPRP3, PNPLA3, PNPLA6, PNRC1, PODN, PODXL2, POFUT2, POFUT4, POLD4, POLK, POLM, POLN, POMC, PON3, POPDC2, POR, POU2F3, POU6F1, POU6F2, PPARA, PPARGC1A, PPBP, PPFIA2, PPFIA4, PPFIBP1, PPL, PPM1E, PPM1H, PPM1L, PPP1R10, PPP1R17, PPP1R1A, PPP1R36, PPP1R3B, PPP1R3C, PPP1R3D, PPP1R9A, PPP2R5A, PPP3R2, PRAMEF1, PRAMEF10, PRAMEF13, PRAMEF14, PRAMEF17, PRAMEF2, PRDM11, PREX2, PRG3, PRH2, PRICKLE2, PRKACA, PRKCG, PRKG2, PRKN, PROS1, PROX1, PROX2, PRPF40B, PRR15L, PRR35, PRRG2, PRSS53, PRSS8, PSAP, PSORS1C1, PSPN, PTAFR, PTGDS, PTGES, PTGS2, PTH, PTH2, PTK2B, PTPN14, PTPN7, PTPRA, PTPRE, PTPRH, PTPRJ, PTPRM, PTPRN2, PTPRT, PTPRU, PUS10, PXDC1, PXN, PXYLP1, PYGB, PYGM, PYROXD2, QPRT, R3HDML, RAB11FIP1, RAB26, RAB37, RAB3C, RAB3D, RAB40A, RAB4B, RAB5B, RAB6A, RADX, RALGAPA2, RALGDS, RALGPS2, RAPGEF2, RAPGEF3, RAPGEF4, RARG, RARRES2, RASA1, RASA2, RASA3, RASA4B, RASD1, RASGEF1A, RASGEF1C, RASGRP1, RASIP1, RASL10A, RASSF5, RASSF6, RASSF8, RB1, RBCK1, RBL2, RBM43, RBM46, RBM47, RBMY1D, RBMY1F, RBP1, RBSN, RCAN1, RCSD1, RCVRN, RDH5, RECK, REDIC1, REEP3, REM1, REN, REPS2, RERG, RERGL, RESF1, REST, RFTN2, RFX2, RFX3, RGCC, RGL2, RGPD1, RGPD2, RGPD3, RGPD4, RGPD8, RGS13, RGS16, RGS18, RGS22, RGS7BP, RGS8, RHBDF2, RHOB, RHOBTB1, RHOQ, RHOT1, RICTOR, RIIAD1, RIPOR3, RIPPLY2, RNASE2, RNASE4, RNASEL, RNF121, RNF144A, RNF157, RNF183, RNF186, RNF19B, RNF213, RNF214, RNF38, RNF43, RNF44, ROBO4, ROR2, RORA, RORB, RORC, RP1, RP1L1, RPE65, RPH3AL, RPS6KA2, RPS6KA6, RRAD, RRBP1, RSPH4A, RSPH9, RSPO1, RSPO2, RSPO3, RSPO4, RTBDN, RTN2, RTP1, RUBCNL, RUFY2, RUNDC3B, RXFP3, RXRB, RYR2, S100A5, S100Z, SACK1B, SAG, SALL4, SAMD8, SASH1, SAT1, SATB1, SBF2, SCAMP1, SCARA5, SCD, SCG3, SCGB1D1, SCGB2A2, SCGB3A1, SCIMP, SCIN, SCN1B, SCN3A, SCN3B, SCN4A, SCN9A, SCNN1D, SCRG1, SDC3, SDCCAG8, SDF2L1, SDR16C5, SEC14L3, SEC14L4, SEC16B, SEC24C, SEC24D, SEC61A1, SEL1L, SEL1L3, SELENBP1, SELPLG, SEMA3B, SEMA4B, SEMA4D, SERINC2, SERPINA1, SERPINA3, SERPINB1, SERPINB10, SERPINB5, SERPINB9, SERPIND1, SERPINF1, SERPING1, SESN2, SESN3, SETX, SFRP1, SFTPD, SGCD, SH2B3, SH2D3A, SH2D3C, SH2D6, SH3BP1, SH3PXD2A, SH3PXD2B, SH3TC2, SHANK1, SHC3, SHC4, SHH, SHISA4, SHISAL1, SHOC1, SHOC2, SHROOM3, SHROOM4, SIGIRR, SIGLEC16, SIGLEC5, SIGLEC8, SIN3B, SIRT5, SIRT7, SIX6, SKAP2, SLA2, SLC10A7, SLC12A3, SLC12A7, SLC13A4, SLC16A4, SLC16A6, SLC17A1, SLC17A2, SLC17A3, SLC17A5, SLC17A7, SLC1A1, SLC1A4, SLC22A15, SLC22A16, SLC22A2, SLC25A1, SLC25A18, SLC25A23, SLC25A30, SLC25A31, SLC25A41, SLC26A3, SLC26A7, SLC27A1, SLC27A6, SLC29A3, SLC2A10, SLC2A11, SLC2A12, SLC2A13, SLC2A14, SLC2A3, SLC2A4, SLC30A2, SLC33A1, SLC34A2, SLC35E2B, SLC37A1, SLC37A2, SLC38A2, SLC38A4, SLC39A12, SLC39A2, SLC44A5, SLC45A1, SLC46A2, SLC46A3, SLC4A8, SLC52A1, SLC5A1, SLC5A10, SLC5A3, SLC5A4, SLC67A1, SLC6A12, SLC6A16, SLC6A4, SLC6A6, SLC6A9, SLC7A13, SLC7A9, SLC9A7, SLCO1B1, SLCO4A1, SLCO4C1, SLFN5, SLITRK1, SLPI, SMAD3, SMG1, SMG7, SMIM43, SMOC2, SMPDL3A, SMTNL1, SMTNL2, SMYD1, SNAI1, SNAP91, SNCB, SNCG, SNED1, SNTB1, SNTN, SNX29, SNX32, SNX9, SOAT2, SOBP, SORBS2, SORCS3, SOS2, SOST, SOSTDC1, SOX1, SOX13, SOX18, SOX4, SOX5, SOX9, SP1, SP4, SPACA3, SPAG9, SPATA18, SPATA20, SPATA3, SPATA31H1, SPATA6, SPATA6L, SPATA9, SPDEF, SPDYA, SPEM2, SPIC, SPINK5, SPINK7, SPIRE1, SPMAP1, SPMIP2, SPMIP4, SPMIP6, SPNS2, SPO11, SPP1, SPPL2C, SPRED1, SPRR2G, SPRR3, SPRY4, SPSB1, SPTB, SPTBN2, SPTBN5, SQLE, SQSTM1, SREBF1, SREBF2, SRGAP1, SRGAP2C, SRL, SRPK3, SRRM3, SRSF12, SRSF7, SSPN, ST14, ST3GAL5, ST6GAL1, ST6GALNAC1, ST8SIA4, STARD5, STARD6, STAT2, STAT6, STOX1, STX19, STX1A, SULT1C2, SULT2A1, SUSD3, SVIL, SWT1, SYCP2L, SYN1, SYNE3, SYNGR3, SYNPO2, SYNPR, SYP, SYT1, SYT12, SYT14, SYT17, SYT5, SYTL1, SYVN1, TAAR2, TAC4, TACC2, TACR2, TACR3, TACSTD2, TAF1, TAF8, TAMALIN, TANC2, TAPT1, TBATA, TBC1D12, TBC1D17, TBC1D22B, TBC1D28, TBC1D8, TBC1D8B, TBCK, TBKBP1, TBL1X, TBX15, TBX19, TBX22, TBX3, TBX5, TBXAS1, TCEA3, TCEAL7, TCIM, TCP11L2, TDRD5, TEAD2, TECPR1, TECTB, TEKT1, TEKT3, TEKT4, TENT5C, TERT, TESPA1, TET2, TEX101, TEX13B, TEX36, TEX55, TF, TFAP2B, TFAP4, TFE3, TFF2, TFPI, TFRC, TGFB2, TGFBR2, TGIF2LX, TGIF2LY, THAP3, THBD, THBS3, THEMIS2, THSD4, TIAM1, TIGD3, TIMP3, TJP3, TK2, TKTL1, TLE4, TLL1, TLNRD1, TLR1, TLR2, TLR4, TLX3, TM7SF2, TMC6, TMC8, TMCC2, TMCC3, TMEFF2, TMEM120A, TMEM130, TMEM132C, TMEM135, TMEM140, TMEM154, TMEM163, TMEM170B, TMEM178A, TMEM181, TMEM190, TMEM198, TMEM217, TMEM239, TMEM25, TMEM41B, TMEM45B, TMEM53, TMEM63B, TMEM86B, TMEM87B, TMEM8B, TMEM94, TMOD2, TMOD4, TMPRSS11D, TMPRSS12, TMPRSS13, TMTC2, TNC, TNFAIP2, TNFRSF10D, TNFRSF9, TNFSF9, TNIK, TNKS2, TNNC1, TNNI1, TNNT2, TNS1, TNS2, TNS4, TOGARAM2, TOR1AIP2, TOX2, TP53AIP1, TP53INP1, TPCN1, TPD52L1, TPO, TPPP3, TRAF6, TRAFD1, TRANK1, TRARG1, TRDN, TREH, TRERF1, TRIB1, TRIB3, TRIM16, TRIM2, TRIM22, TRIM29, TRIM3, TRIM40, TRIM50, TRIM63, TRIM69, TRIM73, TRIM74, TRIM8, TRIM9, TRPC1, TRPC5OS, TRPM4, TRPM8, TRPV4, TRRAP, TSC1, TSC22D3, TSC22D4, TSHR, TSLP, TSNARE1, TSPAN15, TSPAN5, TSPOAP1, TSPYL2, TSTD1, TSTD2, TTC21A, TTC23L, TTC29, TTC3, TTC39B, TTC6, TTLL1, TTLL13, TTLL5, TTYH2, TUBA8, TUBGCP6, TULP3, TULP4, TUT7, UBD, UBE2F, UBE2O, UBE4B, UBN1, UBR2, UBXN7, UCMA, UGCG, UGDH, UGGT1, UGT2B17, UGT2B4, UHMK1, UHRF2, ULK1, ULK2, UNC13D, UNC5C, UNC5CL, UNC93B1, URB1, USF2, USH1C, USH2A, USO1, USP29, USP44, UST, UTS2, UVSSA, VAMP5, VANGL2, VASH1, VASN, VAT1, VAT1L, VEGFA, VEGFD, VILL, VIP, VLDLR, VMO1, VN1R1, VNN2, VPREB3, VPS13B, VPS16, VPS26C, VPS39, VPS8, VSTM2L, VTCN1, VTN, VWA7, WASHC4, WBP1, WBP1L, WBP2, WBP2NL, WDFY4, WDR17, WDR19, WDR59, WDR86, WFDC11, WFDC3, WFIKKN1, WHRN, WIF1, WNT10B, WNT3, WNT7B, WNT9A, WWTR1, XAF1, XIRP1, XIRP2, XKR4, XKR6, XKRX, XRN1, XRRA1, YBX2, YPEL2, YPEL3, YPEL5, ZBED2, ZBTB1, ZBTB10, ZBTB20, ZBTB32, ZBTB7B, ZBTB7C, ZC3H11A, ZC3H11B, ZC3H12A, ZCCHC13, ZCCHC24, ZCWPW2, ZDHHC11, ZDHHC14, ZDHHC15, ZDHHC19, ZDHHC20, ZEB1, ZER1, ZFAND3, ZFP2, ZFP28, ZFP3, ZFP41, ZFP57, ZFYVE1, ZFYVE28, ZG16B, ZKSCAN2, ZMAT1, ZMIZ1, ZNF135, ZNF148, ZNF157, ZNF175, ZNF217, ZNF221, ZNF251, ZNF280D, ZNF292, ZNF334, ZNF341, ZNF37A, ZNF442, ZNF451, ZNF460, ZNF461, ZNF467, ZNF474, ZNF503, ZNF518A, ZNF558, ZNF563, ZNF568, ZNF572, ZNF579, ZNF597, ZNF598, ZNF605, ZNF609, ZNF641, ZNF654, ZNF660, ZNF678, ZNF711, ZNF747, ZNF76, ZNF771, ZNF800, ZNF804B, ZNF821, ZNF827, ZNF829, ZNF83, ZNF843, ZNF862, ZPBP, ZPBP2, ZPLD1, ZSCAN23

Column: srep43235-s2.xlsx-Previous_current_miRNA_target-Target_genes_common_in_RNAseq_and_in_silico_analysis
Caption: Supplementary Table S2
Genes (130): ABHD2, ABLIM1, ACKR3, ANO3, ARHGEF28, BACH2, BMP2, BNC1, CA12, CCL26, CD9, CHRM2, CHRM3, COL11A1, COL3A1, COL4A5, COL8A2, COL9A3, CPE, CPNE4, CRIP2, CSGALNACT1, CST2, CST6, CXCL2, CXCL8, CYGB, CYTL1, DCSTAMP, DENND3, DHCR7, DHRS3, DOK6, EMCN, EREG, FBN2, FCRLA, FGL2, FNDC1, GDF10, GDF15, GGT5, GULP1, HAPLN1, HOXC4, HOXC6, HOXC8, IGFBP2, IGFBP4, IL33, IL6, INHBB, INHBE, INSIG1, IRX2, ITGA10, ITGA2, ITGB2, ITGB6, JAK3, KCNH1, KDM5D, KRT19, LFNG, LIF, LIMCH1, LIN7A, LMCD1, LOX, LRRC17, LYPD3, MDFI, MPP2, MPPED2, MYPN, NGFR, NLGN4Y, NOTCH3, NPAS1, NRK, NTRK3, NTSR1, NUPR1, OAS2, OLFML2A, PAK3, PDE4D, PELI2, PITPNC1, PLXNA4, PLXNC1, PPP1R3B, PPP1R3C, PTGES, PTPRD, RASGRP1, RASIP1, RCAN1, RNF144A, RSPO4, SEL1L3, SELENBP1, SERPINA1, SERPING1, SFRP1, SH2B3, SLC2A14, SLC37A2, SLC6A9, SMIM43, SNED1, SOBP, SORBS2, SOX5, SYNPO2, TCEA3, TFPI, TGFB2, TGFBR1, THBD, TLR4, TMTC2, TRIB3, USP44, VAT1L, WNT7B, WNT9A, XAF1, XIRP1, ZNF711

Column: srep43235-s5.xlsx-target_gene_primers-Target_gene
Caption: Supplementary Table S5
Genes (5): BNC1, HDAC4, HOXC4, LMCD1, SLC2A14

Column: srep43235-s3.xlsx-Sheet1-Gene_Symbol
Caption: Supplementary Table S3
Genes (24): BMP2, BMP6, BMPER, CHRDL1, CLDN11, DIAPH2, DNMT1, ENPP1, FMR1, FOXL2, HDAC6, HDAC8, IGF1, INHBB, KDM5C, KRT7, PEG10, PGF, PTGS1, SFRP1, SMARCA1, SOX5, STC1, ZIC4
